Paper: PMC8191979 (part 1 of 2)
Gene lists read by software from the paper's tables and supplementary files (Rummagene). Names were converted to human gene symbols, whatever the organism studied; row order is not kept.

Column: pone.0253037.s006.xlsx-brain_all-protein
Caption: was additionally central in the M1 protein-protein interaction network, constructed using the STRING database (**S5 File**)  Hubs of protein-protein interaction networks.(XLSX)  Click here for additional data file
Genes (138): AADAT, ABCF3, ABI2, ACO2, ACTR10, ACTR3, ACTR6, ANAPC10, ARF4, BRMS1L, CAP2, CCKBR, CCNC, CCND2, CDC27, CDC42, CEP15, COMMD8, CPSF6, CRH, CYCS, DCK, DLX1, DNAJC8, DPM1, EEA1, EEF1E1, EIF3M, ENY2, ERH, EXOSC9, FAIM2, FANCF, FKBP3, GABARAPL2, GABRA4, GABRA5, GAD1, GET1, GLOD4, GTF2A2, GUF1, HDAC2, HIGD1A, IGF1, ISCA1, KBTBD6, KCNF1, KCNJ9, KCNQ2, MAD2L1, MAPT, MBD1, MED10, MED4, MED7, MRPL28, MRPL3, MRPL32, MRPL50, MRPS10, MRPS18C, MRPS25, MRPS28, MRPS35, MRPS9, MTCH1, NDUFA5, NDUFB5, NDUFB6, NDUFC2, NFU1, NOL7, NUP133, PACSIN1, PAIP1, PAK1, PDHB, PGRMC1, PMPCB, POLR1A, POLR2K, PPP1R2, PPP2CA, PPP2CB, PRDX3, PRPF8, PSMA1, PSMA3, PSMC6, PSMD10, PSMD2, PSMD8, RAB11A, RAB14, RABGGTB, RAD17, RANGAP1, RGS4, RNPS1, RPA3, RPGRIP1L, RPL15, SKP1, SLC32A1, SNRPD1, SNX3, SPCS2, SRP19, SRPK2, SSB, SSBP1, SST, SSTR1, STUB1, STX12, STX7, SUB1, SUMO1, TBPL1, TMEM126B, TMEM65, TRIM23, TSNAX, UBE2D2, UBE2E1, UBE2E3, UBE2S, UFM1, VAMP1, VBP1, VIP, VKORC1L1, WBP4, YARS1, YEATS4, YWHAH, ZWILCH

Column: pone.0253037.s006.xlsx-brain_RRA_score_0_05-protein
Genes (26): ANAPC10, CDC27, CDC42, CYCS, IGF1, MAD2L1, MRPL3, MRPS10, POLR2K, PPP2CA, PPP2CB, PSMA1, PSMA3, PSMC6, PSMD10, PSMD2, PSMD8, RAB11A, RANGAP1, RNPS1, RPL15, SKP1, SNRPD1, SSB, SUMO1, UBE2E1

Column: pone.0253037.s006.xlsx-blood_all-protein
Genes (77): ABI1, ACTR2, ACTR3, ADAM10, ARID4B, ARPC5, ATP11B, BZW1, CAB39, CASP8, CCNG2, CD164, CDC50A, CDKN1B, CHMP2B, CRLF3, CXCL8, CYCS, DCP2, DDX3X, DEGS1, DNAJA1, EIF4E, ELK3, ETF1, FMR1, G3BP2, GMFB, HERPUD1, HEXB, ISCA1, JMJD1C, LAMTOR3, LAPTM4A, MARCHF7, MAT2B, MBNL1, MFF, MTMR6, NEK7, NFE2L2, OGT, OSBPL11, PAPOLA, PCMT1, PELI1, PRELID3B, PTGES3, PTPN12, PUM2, RBL1, ROCK1, SACM1L, SERBP1, SERINC1, SHOC2, SLC39A6, SMCHD1, SMNDC1, SNX10, SOCS5, SP3, SSR1, STRAP, SUCLA2, TBK1, TDP2, UBE2J1, UBE2N, UBE4A, UQCRC2, VAMP7, VPS4B, WSB2, YTHDC1, ZFAND5, ZFAND6

Column: pone.0253037.s006.xlsx-blood_RRA_score_0_05-protein
Genes (41): ABI1, ACTR2, ACTR3, ARPC5, CASP8, CD164, CDC50A, CDKN1B, CHMP2B, CXCL8, CYCS, DCP2, DDX3X, EIF4E, ETF1, FMR1, G3BP2, GMFB, ISCA1, LAMTOR3, MARCHF7, MBNL1, MTMR6, NEK7, NFE2L2, PAPOLA, PRELID3B, PTGES3, PUM2, SACM1L, SERBP1, SMNDC1, SSR1, TBK1, TDP2, UBE2J1, UBE2N, UBE4A, UQCRC2, VAMP7, WSB2

Column: pone.0253037.s006.xlsx-HDPD_PPIN-display_name
Genes (20): ACTR10, ARF4, ATP6AP2, ATP6V0A1, ATP6V1G1, CDC27, CDC42, CSNK1D, GCC2, KLC2, MAPT, MRPL32, PPP2CA, PSMD2, RAB11A, RAB14, RAB18, RAB2A, TRAPPC6B, YWHAH

Column: pone.0253037.s006.xlsx-HDPD_CON-gene_name
Genes (56): ACTR10, ACTR3B, ARF4, ATP6V0A1, ATP6V1G1, B3GALNT1, C5orf22, CD200, CDC42, CDC42SE2, CEP15, CYRIA, FASTKD3, GCC2, GLOD4, GNG3, GUF1, ISCA1, MED7, MORC2, MRPL32, NDUFA5, NDUFB6, OCIAD1, PAIP1, PHF10, PI4KA, POLR2K, PPP1R2, PPP2CA, PRKAR1A, PSMD2, PTS, RAB11A, RAB14, RAB18, RAB2A, RB1CC1, RCN2, RGL2, RGS4, SCG2, SCN3B, SRP19, SRPK2, STK38, SUB1, TAOK2, TMCO1, TMEM14A, TMEM14B, TRAPPC6B, TRIM38, VPS13C, YWHAH, ZNF226

Column: pone.0253037.s008.xlsx-HD_PD-Symbol
Caption: differentially expressed in PD and 41 genes were altered in all three neurodegenerative diseases (**S7 File**)  List of genes altered upon HD, PD and AD.(XLSX)  Click here for additional data file
Genes (74): ABCC10, ACTR10, ACTR3B, ARF4, ATP6AP2, ATP6V0A1, ATP6V1G1, B3GALNT1, C5orf22, CAP2, CD200, CDC27, CDC42, CDC42SE2, CEP15, CLCN6, CLPTM1, CSNK1D, CYRIA, FASTKD3, GCC2, GLOD4, GNG3, GPI, GUF1, ISCA1, KIAA0513, KLC2, LMO3, MAPK8IP3, MAPT, MED7, MLXIP, MORC2, MRPL32, MRPS25, MZF1, NDUFA5, NDUFB6, NETO2, OCIAD1, PAIP1, PCDH8, PHF10, PI4KA, POLR2K, PPP1R2, PPP2CA, PRKAR1A, PSMD2, PTS, RAB11A, RAB14, RAB18, RAB2A, RB1CC1, RCN2, RGL2, RGS4, SCG2, SCN3B, SRP19, SRPK2, STK38, SUB1, TAOK2, TMCO1, TMEM14A, TMEM14B, TRAPPC6B, TRIM38, VPS13C, YWHAH, ZNF226

Column: pone.0253037.s008.xlsx-HD_PD_AD-Symbol
Caption: differentially expressed in PD and 41 genes were altered in all three neurodegenerative diseases (**S7 File**)  List of genes altered upon HD, PD and AD.(XLSX)  Click here for additional data file
Genes (41): ABCC10, ACTR10, ACTR3B, ATP6AP2, B3GALNT1, C5orf22, CAP2, CD200, CDC27, CDC42, CDC42SE2, CEP15, CYRIA, GLOD4, GNG3, GUF1, MAPT, MED7, MLXIP, MORC2, MRPS25, NDUFB6, NETO2, OCIAD1, PCDH8, PHF10, PPP1R2, PTS, RAB11A, RAB14, RCN2, RGS4, SCG2, SCN3B, STK38, SUB1, TMEM14A, TMEM14B, TRAPPC6B, TRIM38, VPS13C

Column: pone.0253037.s011.xlsx-Sheet1-Name
Caption: control and HD mice can be discriminated based on mRNA levels of these genes (**S10**)  Results of ROC analysis of selected genes and transcriptional regulators.(XLSX)  Click here for additional data file
Genes (22): ACTR2, ACTR3, ARPC5, CDC42, CREB1, DLX1, DNMT1, DNMT3A, DNMT3B, HDAC2, HDAC5, HMGN3, NFYA, NFYB, NFYC, PAK1, PRMT3, VAMP2, VAMP7, YWHAH, ZDHHC13, ZDHHC17

Column: pone.0253037.s005.xlsx-Brain-Gene
Caption: meta-module M1 with high intramodular connectivity, gene significance and module membership (Table 2 and **S4 File**)  Identified WGNA hub genes.(XLSX)  Click here for additional data file
Genes (78): ABHD10, ACIN1, ACP1, ACTR10, ACTR3B, ATP6AP2, ATRNL1, B3GALNT1, BEX4, BRMS1L, C5orf22, CAP2, CBLN4, CD200, CDC42, CDC42SE2, CEP15, CHMP5, CIZ1, CLCN7, CNOT7, CYRIA, DCK, DLEU7, DNAJC19, EEF1E1, EID1, ENOPH1, FAM133A, FKBP3, GABRA4, GAD1, ISCA1, LMO3, LTBP3, LZTR1, MAD2L1, MAP3K3, MRPS35, NDUFA5, NDUFB6, NDUFC2, NETO2, NFIC, PAK1, PANK3, POLR2K, POLR3K, PPP1R2, PPP2CA, PRKAR1A, PRNP, PSMC6, PTS, RAB11A, RAB2A, RCN2, RFX1, RGS4, RLIG1, RNF11, SCG2, SCN3B, SCOC, SETD1A, SIPA1L3, SKP1, SMG6, SUB1, SUMO1, THOC7, TMEM14A, TMEM65, TSLIG3C, WDR6, WSB2, YWHAH, ZNF646

Column: pone.0253037.s005.xlsx-Blood-Gene
Caption: meta-module M1 with high intramodular connectivity, gene significance and module membership (Table 2 and **S4 File**)  Identified WGNA hub genes.(XLSX)  Click here for additional data file
Genes (22): ABI1, ADAM10, BZW1, CD164, CD46, CDC50A, CSNK1A1, DCP2, DDX3X, LBR, MARCHF7, MBNL1, MOB1A, PAPOLA, PUM2, SERINC1, SHOC2, SMCHD1, SMNDC1, SP3, TBL1XR1, WAPL

Column: pone.0253037.s007.xlsx-Brain_raw-TF; pone.0253037.s007.xlsx-Blood_raw-TF; pone.0253037.s007.xlsx-Brain_and_Blood-Transcription_factor
Caption: their target genes were upregulated in the brain of HD patients (Fig 4 and **S6 File**)  Results of transcription factor enrichment analysis.(XLSX)  Click here for additional data file
Genes (1609): ADNP, ADNP2, AEBP1, AEBP2, AHCTF1, AHDC1, AHR, AHRR, AIRE, AKAP8, AKAP8L, AKNA, ALX1, ALX3, ALX4, ANHX, ANKZF1, AR, ARGFX, ARHGAP35, ARID2, ARID3A, ARID3B, ARID3C, ARID5A, ARID5B, ARNT, ARNT2, ARX, ASCL1, ASCL2, ASCL3, ASCL4, ASCL5, ASH1L, ATF1, ATF2, ATF3, ATF4, ATF5, ATF6, ATF6B, ATF7, ATMIN, ATOH1, ATOH7, ATOH8, BACH1, BACH2, BARHL1, BARHL2, BARX1, BARX2, BATF, BATF2, BATF3, BAZ2A, BAZ2B, BBX, BCL11A, BCL11B, BCL6, BCL6B, BHLHA15, BHLHA9, BHLHE22, BHLHE23, BHLHE40, BHLHE41, BMAL1, BMAL2, BNC1, BNC2, BPTF, BRF2, BSX, CAMTA1, CAMTA2, CARF, CASZ1, CBLL2, CBX2, CC2D1A, CCDC17, CDC5L, CDX1, CDX2, CDX4, CEBPA, CEBPB, CEBPD, CEBPE, CEBPG, CEBPZ, CENPA, CENPB, CENPS, CENPT, CENPX, CGGBP1, CHAMP1, CHCHD3, CIC, CLOCK, CPEB1, CPXCR1, CREB1, CREB3, CREB3L1, CREB3L2, CREB3L3, CREB3L4, CREB5, CREBL2, CREBZF, CREM, CRX, CSRNP1, CSRNP2, CSRNP3, CTCF, CTCFL, CUX1, CUX2, CXXC1, CXXC4, CXXC5, DACH1, DACH2, DBP, DBX1, DBX2, DDIT3, DEAF1, DLX1, DLX2, DLX3, DLX4, DLX5, DLX6, DMBX1, DMRT1, DMRT2, DMRT3, DMRTA1, DMRTA2, DMRTB1, DMRTC2, DMTF1, DNMT1, DNTTIP1, DOT1L, DPF1, DPF3, DPRX, DR1, DRAP1, DRGX, DUX4, DUXA, DZIP1, E2F1, E2F2, E2F3, E2F4, E2F5, E2F6, E2F7, E2F8, E4F1, EBF1, EBF2, EBF3, EBF4, EEA1, EGR1, EGR2, EGR3, EGR4, EHF, ELF1, ELF2, ELF3, ELF4, ELF5, ELK1, ELK3, ELK4, EMX1, EMX2, EN1, EN2, EOMES, EPAS1, ERF, ERG, ESR1, ESR2, ESRRA, ESRRB, ESRRG, ESX1, ETS1, ETS2, ETV1, ETV2, ETV3, ETV3L, ETV4, ETV5, ETV6, ETV7, EVX1, EVX2, FAM170A, FBXL19, FERD3L, FEV, FEZF1, FEZF2, FIGLA, FIZ1, FLI1, FLYWCH1, FOS, FOSB, FOSL1, FOSL2, FOXA1, FOXA2, FOXA3, FOXB1, FOXB2, FOXC1, FOXC2, FOXD1, FOXD2, FOXD3, FOXD4, FOXD4L1, FOXD4L3, FOXD4L4, FOXD4L5, FOXD4L6, FOXE1, FOXE3, FOXF1, FOXF2, FOXG1, FOXH1, FOXI1, FOXI2, FOXI3, FOXJ1, FOXJ2, FOXJ3, FOXK1, FOXK2, FOXL1, FOXL2, FOXM1, FOXN1, FOXN2, FOXN3, FOXN4, FOXO1, FOXO3, FOXO4, FOXO6, FOXP1, FOXP2, FOXP3, FOXP4, FOXQ1, FOXR1, FOXR2, FOXS1, GABPA, GATA1, GATA2, GATA3, GATA4, GATA5, GATA6, GATAD2A, GATAD2B, GBX1, GBX2, GCM1, GCM2, GFI1, GFI1B, GLI1, GLI2, GLI3, GLI4, GLIS1, GLIS2, GLIS3, GLMP, GLYR1, GMEB1, GMEB2, GPBP1, GPBP1L1, GRHL1, GRHL2, GRHL3, GSC, GSC2, GSX1, GSX2, GTF2B, GTF2I, GTF2IRD1, GTF2IRD2, GTF2IRD2B, GTF3A, GZF1, HAND1, HAND2, HBP1, HDX, HELT, HES1, HES2, HES3, HES4, HES5, HES6, HES7, HESX1, HEY1, HEY2, HEYL, HHEX, HIC1, HIC2, HIF1A, HIF3A, HINFP, HIVEP1, HIVEP2, HIVEP3, HLF, HLX, HMBOX1, HMG20A, HMG20B, HMGA1, HMGA2, HMGN3, HMX1, HMX2, HMX3, HNF1A, HNF1B, HNF4A, HNF4G, HOMEZ, HOXA1, HOXA10, HOXA11, HOXA13, HOXA2, HOXA3, HOXA4, HOXA5, HOXA6, HOXA7, HOXA9, HOXB1, HOXB13, HOXB2, HOXB3, HOXB4, HOXB5, HOXB6, HOXB7, HOXB8, HOXB9, HOXC10, HOXC11, HOXC12, HOXC13, HOXC4, HOXC5, HOXC6, HOXC8, HOXC9, HOXD1, HOXD10, HOXD11, HOXD12, HOXD13, HOXD3, HOXD4, HOXD8, HOXD9, HSF1, HSF2, HSF4, HSF5, HSFX1, HSFX2, HSFY1, HSFY2, IKZF1, IKZF2, IKZF3, IKZF4, IKZF5, INSM1, INSM2, IRF1, IRF2, IRF3, IRF4, IRF5, IRF6, IRF7, IRF8, IRF9, IRX1, IRX2, IRX3, IRX4, IRX5, IRX6, ISL1, ISL2, ISX, JAZF1, JDP2, JRK, JRKL, JUN, JUNB, JUND, KAT7, KCMF1, KCNIP3, KDM2A, KDM2B, KDM5B, KIN, KLF1, KLF10, KLF11, KLF12, KLF13, KLF14, KLF15, KLF16, KLF17, KLF2, KLF3, KLF4, KLF5, KLF6, KLF7, KLF8, KLF9, KMT2A, KMT2B, L3MBTL1, L3MBTL3, L3MBTL4, LBX1, LBX2, LCOR, LCORL, LEF1, LEUTX, LHX1, LHX2, LHX3, LHX4, LHX5, LHX6, LHX8, LHX9, LIN28A, LIN28B, LIN54, LMX1A, LMX1B, LTF, LYL1, MAF, MAFA, MAFB, MAFF, MAFG, MAFK, MAX, MAZ, MBD1, MBD2, MBD3, MBD4, MBD6, MBNL2, MECOM, MECP2, MEF2A, MEF2B, MEF2C, MEF2D, MEIS1, MEIS2, MEIS3, MEOX1, MEOX2, MESP1, MESP2, MGA, MITF, MIXL1, MKX, MLX, MLXIP, MLXIPL, MNT, MNX1, MSANTD1, MSANTD3, MSANTD4, MSC, MSGN1, MSX1, MSX2, MTERF1, MTERF2, MTERF3, MTERF4, MTF1, MTF2, MXD1, MXD3, MXD4, MXI1, MYB, MYBL1, MYBL2, MYC, MYCL, MYCN, MYF5, MYF6, MYNN, MYOD1, MYOG, MYPOP, MYRF, MYRFL, MYSM1, MYT1, MYT1L, MZF1, NACC2, NAIF1, NANOG, NANOGNB, NANOGP8, NCOA1, NCOA2, NCOA3, NEUROD1, NEUROD2, NEUROD4, NEUROD6, NEUROG1, NEUROG2, NEUROG3, NFAT5, NFATC1, NFATC2, NFATC3, NFATC4, NFE2, NFE2L1, NFE2L2, NFE2L3, NFIA, NFIB, NFIC, NFIL3, NFIX, NFKB1, NFKB2, NFX1, NFXL1, NFYA, NFYB, NFYC, NHLH1, NHLH2, NKRF, NME2, NOBOX, NOTO, NPAS1, NPAS2, NPAS3, NPAS4, NR0B1, NR1D1, NR1D2, NR1H2, NR1H3, NR1H4, NR1I2, NR1I3, NR2C1, NR2C2, NR2E1, NR2E3, NR2F1, NR2F2, NR2F6, NR3C1, NR3C2, NR4A1, NR4A2, NR4A3, NR5A1, NR5A2, NR6A1, NRF1, NRL, OLIG1, OLIG2, OLIG3, ONECUT1, ONECUT2, ONECUT3, OSR1, OSR2, OTP, OTX1, OTX2, OVOL1, OVOL2, OVOL3, PA2G4, PATZ1, PAX1, PAX2, PAX3, PAX4, PAX5, PAX6, PAX7, PAX8, PAX9, PBX1, PBX2, PBX3, PBX4, PCGF2, PCGF6, PDX1, PEG3, PGR, PHF1, PHF20, PHF21A, PHOX2A, PHOX2B, PIN1, PITX1, PITX2, PITX3, PKNOX1, PKNOX2, PLAG1, PLAGL1, PLAGL2, PLSCR1, POGK, POU1F1, POU2AF1, POU2F1, POU2F2, POU2F3, POU3F1, POU3F2, POU3F3, POU3F4, POU4F1, POU4F2, POU4F3, POU5F1, POU5F1B, POU5F2, POU6F1, POU6F2, PPARA, PPARD, PPARG, PRDM1, PRDM10, PRDM12, PRDM13, PRDM14, PRDM15, PRDM16, PRDM2, PRDM4, PRDM5, PRDM6, PRDM8, PRDM9, PREB, PRMT3, PROP1, PROX1, PROX2, PRR12, PRRX1, PRRX2, PTF1A, PURA, PURB, PURG, RAG1, RARA, RARB, RARG, RAX, RAX2, RBAK, RBCK1, RBPJ, RBPJL, RBSN, REL, RELA, RELB, REPIN1, REST, REXO4, RFX1, RFX2, RFX3, RFX4, RFX5, RFX6, RFX7, RFX8, RHOXF1, RHOXF2, RHOXF2B, RLF, RORA, RORB, RORC, RREB1, RUNX1, RUNX2, RUNX3, RXRA, RXRB, RXRG, SAFB, SAFB2, SALL1, SALL2, SALL3, SALL4, SATB1, SATB2, SCAND3, SCMH1, SCML4, SCRT1, SCRT2, SCX, SEBOX, SETBP1, SETDB1, SETDB2, SGSM2, SHOX, SHOX2, SIM1, SIM2, SIX1, SIX2, SIX3, SIX4, SIX5, SIX6, SKI, SKIL, SKOR1, SKOR2, SLC2A4RG, SMAD1, SMAD3, SMAD4, SMAD5, SMAD9, SMYD3, SNAI1, SNAI2, SNAI3, SNAPC2, SNAPC4, SNAPC5, SOHLH1, SOHLH2, SON, SOX1, SOX10, SOX11, SOX12, SOX13, SOX14, SOX15, SOX17, SOX18, SOX2, SOX21, SOX3, SOX30, SOX4, SOX5, SOX6, SOX7, SOX8, SOX9, SP1, SP100, SP110, SP140, SP140L, SP2, SP3, SP4, SP5, SP6, SP7, SP8, SP9, SPDEF, SPEN, SPI1, SPIB, SPIC, SPZ1, SRCAP, SREBF1, SREBF2, SRF, SRY, ST18, STAT1, STAT2, STAT3, STAT4, STAT5A, STAT5B, STAT6, TAL1, TAL2, TBP, TBPL1, TBPL2, TBR1, TBX1, TBX10, TBX15, TBX18, TBX19, TBX2, TBX20, TBX21, TBX22, TBX3, TBX4, TBX5, TBX6, TBXT, TCF12, TCF15, TCF20, TCF21, TCF23, TCF24, TCF3, TCF4, TCF7, TCF7L1, TCF7L2, TCFL5, TEAD1, TEAD2, TEAD3, TEAD4, TEF, TERB1, TERF1, TERF2, TET1, TET2, TET3, TFAP2A, TFAP2B, TFAP2C, TFAP2D, TFAP2E, TFAP4, TFCP2, TFCP2L1, TFDP1, TFDP2, TFDP3, TFE3, TFEB, TFEC, TGIF1, TGIF2, TGIF2LX, TGIF2LY, THAP1, THAP10, THAP11, THAP12, THAP2, THAP3, THAP4, THAP5, THAP6, THAP7, THAP8, THAP9, THRA, THRB, THYN1, TIGD1, TIGD2, TIGD3, TIGD4, TIGD5, TIGD6, TIGD7, TLX1, TLX2, TLX3, TMF1, TOPORS, TP53, TP63, TP73, TPRX1, TRAFD1, TRERF1, TRPS1, TSC22D1, TSHZ1, TSHZ2, TSHZ3, TTF1, TWIST1, TWIST2, UBP1, UNCX, USF1, USF2, USF3, VAX1, VAX2, VDR, VENTX, VEZF1, VSX1, VSX2, WIZ, WT1, XBP1, XPA, YBX1, YBX2, YBX3, YY1, YY2, ZBED1, ZBED11, ZBED2, ZBED3, ZBED4, ZBED5, ZBED6, ZBTB1, ZBTB10, ZBTB11, ZBTB12, ZBTB14, ZBTB16, ZBTB17, ZBTB18, ZBTB2, ZBTB20, ZBTB21, ZBTB22, ZBTB24, ZBTB25, ZBTB26, ZBTB3, ZBTB32, ZBTB33, ZBTB34, ZBTB35, ZBTB37, ZBTB38, ZBTB39, ZBTB4, ZBTB40, ZBTB41, ZBTB42, ZBTB43, ZBTB44, ZBTB45, ZBTB46, ZBTB47, ZBTB48, ZBTB49, ZBTB5, ZBTB6, ZBTB7A, ZBTB7B, ZBTB7C, ZBTB8A, ZBTB8B, ZBTB9, ZC3H8, ZEB1, ZEB2, ZFAT, ZFHX2, ZFHX3, ZFHX4, ZFP1, ZFP14, ZFP2, ZFP28, ZFP3, ZFP30, ZFP37, ZFP41, ZFP42, ZFP57, ZFP62, ZFP64, ZFP69, ZFP69B, ZFP82, ZFP90, ZFP91, ZFP92, ZFPM1, ZFPM2, ZFX, ZFY, ZGLP1, ZGPAT, ZHX1, ZHX2, ZHX3, ZIC1, ZIC2, ZIC3, ZIC4, ZIC5, ZIK1, ZIM2, ZIM3, ZKSCAN1, ZKSCAN2, ZKSCAN3, ZKSCAN4, ZKSCAN5, ZKSCAN7, ZKSCAN8, ZMAT1, ZMAT4, ZNF10, ZNF100, ZNF101, ZNF107, ZNF112, ZNF114, ZNF117, ZNF12, ZNF121, ZNF124, ZNF132, ZNF133, ZNF134, ZNF135, ZNF136, ZNF138, ZNF14, ZNF140, ZNF141, ZNF142, ZNF143, ZNF146, ZNF148, ZNF154, ZNF155, ZNF157, ZNF16, ZNF160, ZNF165, ZNF169, ZNF17, ZNF174, ZNF175, ZNF177, ZNF18, ZNF180, ZNF181, ZNF182, ZNF184, ZNF189, ZNF19, ZNF195, ZNF197, ZNF2, ZNF20, ZNF200, ZNF202, ZNF205, ZNF207, ZNF208, ZNF211, ZNF212, ZNF213, ZNF214, ZNF215, ZNF217, ZNF219, ZNF22, ZNF221, ZNF222, ZNF223, ZNF224, ZNF225, ZNF226, ZNF227, ZNF229, ZNF23, ZNF230, ZNF232, ZNF233, ZNF234, ZNF235, ZNF236, ZNF239, ZNF24, ZNF248, ZNF25, ZNF250, ZNF251, ZNF253, ZNF254, ZNF256, ZNF257, ZNF26, ZNF260, ZNF263, ZNF264, ZNF266, ZNF267, ZNF268, ZNF273, ZNF274, ZNF275, ZNF276, ZNF277, ZNF28, ZNF280A, ZNF280B, ZNF280C, ZNF280D, ZNF281, ZNF282, ZNF283, ZNF284, ZNF285, ZNF286A, ZNF287, ZNF292, ZNF296, ZNF3, ZNF30, ZNF300, ZNF302, ZNF304, ZNF311, ZNF316, ZNF317, ZNF318, ZNF319, ZNF32, ZNF320, ZNF322, ZNF324, ZNF324B, ZNF326, ZNF329, ZNF331, ZNF333, ZNF334, ZNF335, ZNF337, ZNF33A, ZNF33B, ZNF34, ZNF341, ZNF343, ZNF345, ZNF346, ZNF347, ZNF35, ZNF350, ZNF354A, ZNF354B, ZNF354C, ZNF358, ZNF362, ZNF365, ZNF366, ZNF367, ZNF37A, ZNF382, ZNF383, ZNF384, ZNF385A, ZNF385B, ZNF385C, ZNF385D, ZNF391, ZNF394, ZNF395, ZNF396, ZNF397, ZNF398, ZNF404, ZNF407, ZNF408, ZNF41, ZNF410, ZNF414, ZNF415, ZNF416, ZNF417, ZNF418, ZNF419, ZNF420, ZNF423, ZNF425, ZNF426, ZNF428, ZNF429, ZNF43, ZNF430, ZNF431, ZNF432, ZNF433, ZNF436, ZNF438, ZNF439, ZNF44, ZNF440, ZNF441, ZNF442, ZNF443, ZNF444, ZNF445, ZNF446, ZNF449, ZNF45, ZNF451, ZNF454, ZNF460, ZNF461, ZNF462, ZNF467, ZNF468, ZNF469, ZNF470, ZNF471, ZNF473, ZNF474, ZNF479, ZNF48, ZNF480, ZNF483, ZNF484, ZNF485, ZNF486, ZNF487, ZNF488, ZNF490, ZNF491, ZNF492, ZNF493, ZNF496, ZNF497, ZNF500, ZNF501, ZNF502, ZNF503, ZNF506, ZNF507, ZNF510, ZNF511, ZNF512, ZNF512B, ZNF513, ZNF514, ZNF516, ZNF517, ZNF518A, ZNF518B, ZNF519, ZNF521, ZNF524, ZNF525, ZNF526, ZNF527, ZNF528, ZNF529, ZNF530, ZNF532, ZNF534, ZNF536, ZNF540, ZNF541, ZNF543, ZNF544, ZNF546, ZNF547, ZNF548, ZNF549, ZNF550, ZNF551, ZNF552, ZNF554, ZNF555, ZNF556, ZNF557, ZNF558, ZNF559, ZNF560, ZNF561, ZNF562, ZNF563, ZNF564, ZNF565, ZNF566, ZNF567, ZNF568, ZNF569, ZNF57, ZNF570, ZNF571, ZNF572, ZNF573, ZNF574, ZNF575, ZNF576, ZNF577, ZNF578, ZNF579, ZNF580, ZNF581, ZNF582, ZNF583, ZNF584, ZNF585A, ZNF585B, ZNF586, ZNF587, ZNF587B, ZNF589, ZNF592, ZNF594, ZNF595, ZNF596, ZNF597, ZNF598, ZNF599, ZNF600, ZNF605, ZNF606, ZNF607, ZNF608, ZNF609, ZNF610, ZNF611, ZNF613, ZNF614, ZNF615, ZNF616, ZNF618, ZNF619, ZNF620, ZNF621, ZNF623, ZNF624, ZNF625, ZNF626, ZNF627, ZNF628, ZNF629, ZNF630, ZNF639, ZNF641, ZNF644, ZNF646, ZNF648, ZNF649, ZNF652, ZNF653, ZNF654, ZNF655, ZNF658, ZNF66, ZNF660, ZNF662, ZNF664, ZNF665, ZNF667, ZNF668, ZNF669, ZNF670, ZNF671, ZNF672, ZNF674, ZNF675, ZNF676, ZNF677, ZNF678, ZNF679, ZNF680, ZNF681, ZNF682, ZNF683, ZNF684, ZNF687, ZNF688, ZNF689, ZNF69, ZNF691, ZNF692, ZNF695, ZNF696, ZNF697, ZNF699, ZNF7, ZNF70, ZNF700, ZNF701, ZNF703, ZNF704, ZNF705A, ZNF705B, ZNF705D, ZNF705G, ZNF706, ZNF707, ZNF708, ZNF709, ZNF71, ZNF710, ZNF711, ZNF713, ZNF714, ZNF716, ZNF717, ZNF718, ZNF721, ZNF724, ZNF726, ZNF727, ZNF728, ZNF729, ZNF730, ZNF732, ZNF735, ZNF736, ZNF737, ZNF74, ZNF740, ZNF746, ZNF747, ZNF749, ZNF750, ZNF75A, ZNF75D, ZNF76, ZNF761, ZNF763, ZNF764, ZNF765, ZNF766, ZNF768, ZNF77, ZNF770, ZNF771, ZNF772, ZNF773, ZNF774, ZNF775, ZNF776, ZNF777, ZNF778, ZNF780A, ZNF780B, ZNF782, ZNF783, ZNF784, ZNF785, ZNF786, ZNF787, ZNF789, ZNF79, ZNF790, ZNF791, ZNF792, ZNF793, ZNF799, ZNF8, ZNF80, ZNF800, ZNF804A, ZNF804B, ZNF805, ZNF808, ZNF81, ZNF813, ZNF814, ZNF816, ZNF821, ZNF823, ZNF827, ZNF829, ZNF83, ZNF830, ZNF831, ZNF835, ZNF836, ZNF837, ZNF84, ZNF841, ZNF843, ZNF844, ZNF845, ZNF846, ZNF85, ZNF850, ZNF852, ZNF853, ZNF860, ZNF865, ZNF875, ZNF878, ZNF879, ZNF880, ZNF883, ZNF888, ZNF891, ZNF90, ZNF91, ZNF92, ZNF93, ZNF98, ZNF99, ZSCAN1, ZSCAN10, ZSCAN12, ZSCAN16, ZSCAN18, ZSCAN2, ZSCAN20, ZSCAN21, ZSCAN22, ZSCAN23, ZSCAN25, ZSCAN26, ZSCAN29, ZSCAN30, ZSCAN31, ZSCAN32, ZSCAN4, ZSCAN5A, ZSCAN5B, ZSCAN5C, ZSCAN9, ZUP1, ZXDA, ZXDB, ZXDC, ZZZ3
